Source: Rummagene, which extracts columns of genes from supplementary tables. Genes are given as human symbols even where the study used another organism, and not in the table's order.

Genes (7): LAG3, CD19, DPP4, CD4, NCAM1, CD38, CD8A
Column: 41467_2026_78231_MOESM1_ESM.pdf-2-streptavidin-APC

Genes (7): FUT4, CD274, CD33, CD14, CD40, FCGR3B, ITGAE
Column: 41467_2026_78231_MOESM1_ESM.pdf-4-CD11b

Genes (8): FCER2, CD4, CXCR5, CR2, THBD, CD274, CD68, CD8A
Column: 41467_2026_78231_MOESM1_ESM.pdf-6-MARKER

Genes (753): MTOR, SKP2, RB1CC1, FGFR2, CFLAR, CGAS, FLT1, ATF2, ITPR3, CTLA4, COX5B, CCL13, PARP3, GABARAP, CTNNB1, IL10, IFNG, ITGA1, TOX, OAS1, CHEK2, NCF1, CEACAM1, AR, NDUFA2, CENPA, IFNAR1, TP53, NT5E, LAMC1, PDGFRA, ARID2, CD8B, PHB1, ASXL2, SPINT1, FLT4, PDLIM5, CCNK, FANCI, ATF7IP, NFKB1, ABCC4, CSF2RB, LATS1, TERT, NF1, IGFBP3, ATXN7, BUB1, TGFB3, SRC, VWF, EHHADH, SNAI2, IFNAR2, TRAT1, RUVBL1, ACKR2, PRIM1, CTSW, PLCB3, ADORA2A, PSMB9, VEGFD, PBRM1, RRM2, DKC1, GRHL2, AXL, IRF1, GRAP2, CCR1, ARID4A, RRAGC, ABL1, KLRD1, XRCC2, BMPR2, ERBB2, IL10RA, GSTM4, VEGFA, MS4A4A, VCP, ESRP2, ABI1, CD40LG, KIR3DL1, CD3D, DICER1, KIF2C, LAIR1, CXCL9, FZD4, IL2RB, PTGS2, WASF2, APC, TSPAN1, IDO2, PIK3R4, CLSPN, CAV1, NUDT2, SFN, EOMES, SPHK2, OAS3, HSD11B1, ADH1A, VEGFB, TYROBP, BMPR1A, CD4, B4GALT1, BRAF, THBS2, IL2RG, ITGB3, GZMA, CREB1, PDGFB, CD274, FMOD, MCL1, LTBP1, PTGER1, EDN1, CCL19, PGK1, CD247, AKT1, JUN, FZD1, TNFAIP3, KDM5A, HLA-DQA1, MAGEC2, SLC2A1, TNF, SACK1A, LIN9, KDM6A, CCR7, ROCK1, BRMS1, CDC25C, COL6A3, MAP3K14, EGF, GPT, TGFBR2, EP300, MAPK13, ENTPD1, ACKR3, GSK3B, TNFSF14, GRB7, RELB, CDKN2A, TOX2, CDC20, CCR4, HJURP, CHMP2A, GREM1, IDO1, IFNGR2, BUB1B, GPX1, CASP3, ATG101, SIN3A, IL11, PCNA, TIGIT, TUBG1, IL22RA2, TPI1, GLUD1, PCLAF, PNOC, TCF7, SNAI1, MKI67, NFE2L2, NBL1, CD44, STIP1, CCL2, LAMTOR4, EIF2AK3, PRKACA, FANCA, CA9, STAT3, ERBB3, FOXP1, MGA, NCK1, RAC3, ITGA5, SOCS3, CD209, PTGER3, CD163, KAT6A, MTHFD2, H2AX, ITGAM, CCNE2, VAV1, HLA-E, NUF2, KDM1A, RBX1, SMAD7, DOCK1, MCM4, SMC3, FBLN2, TXN, CD6, COL6A1, RFC4, CD80, FCRL2, RAD54L, LY96, MAP3K7, ICOS, TCOF1, CD22, CHEK1, TNFRSF9, CHUK, IDH2, KMT2D, ENTPD2, HGF, GNAI3, LTBR, IL2RA, TNFSF8, CXCR2, RAD51AP1, SPDEF, UGDH, CD28, KLK4, SIRPA, HUWE1, IL27RA, ITGAX, IL9R, BCL2, PTPN6, PAK2, ADORA2B, FASLG, MSLN, REL, EPAS1, ESRP1, CCNF, IL21R, NKG7, ITGB2, LMNB1, CYBB, ESR1, ZEB1, NCF2, IL7, CCNB1, LAMC2, E2F2, PARVA, GALNT3, NANOG, GMPS, ATRX, BAX, BAD, SREBF1, MAP2K1, KIR2DL4, SH2D1A, LAMA4, KRT17, FZD7, ITPR1, PA2G4, SUPT16H, CD86, SLC7A5, CBX2, COL4A2, ANGPT2, MYL9, FAS, CYFIP1, CDK6, MYB, SMO, CDH1, MX1, MDM2, KIR2DS4, DLL3, JAK3, RPA3, IL6, CMKLR1, PLK1, SPIB, KLRB1, SOCS1, ATOX1, AURKA, ACOT12, JAG1, THBS1, VEGFC, GPNMB, NFKB2, CCS, LCK, NDUFB1, NRAS, FASTKD4, LAMA2, CLOCK, UBE2C, CXCL11, KRT16, STAT4, KMT2A, TFDP1, PDCD1LG2, OSMR, MS4A1, NCR1, RASA1, PRDX1, CDCA5, TIMELESS, KEAP1, CCR2, CD68, TJP1, TOX4, MLST8, LAMB1, CRK, ITGB8, ITGA11, GABPA, NCOA2, ALK, ZMYM2, LRRC32, CDCA8, CTNNA1, PPAN, IL4R, SPINT2, CD27, JAK2, CDKN1A, PSMB10, CD300A, COL6A2, ITGB5, B2M, GLUD2, PARP2, P4HA2, MAGEC1, ERO1A, DOCK2, PIK3R2, KIF23, NSD1, FBN1, CSF2RA, HDC, RIMKLB, RBL1, TNFSF11, AMOTL2, PIK3R3, GNLY, BCL2A1, CD47, P4HB, HIF1A, CDC25A, ARG1, SMS, PKM, CCL21, LAMTOR1, WRAP53, SKA1, TXNRD2, ALDOA, TNS1, TNFRSF17, CDH5, HDAC1, CD38, HSPB1, COP1, KLF5, PRKCB, NME1, TPX2, IRF4, TGFB2, CCNB2, ARID1A, ABCC1, KIF20A, PFKFB3, FOS, LTB, CCL5, IL12B, TXN2, BYSL, KRAS, HMGA1, PLEK2, BCAP31, CXCR6, SLIT2, ERN1, STING1, OAS2, NEIL3, ESR2, ITGA8, FGFR1, BHLHE40, DNMT1, UBE2T, CD33, ZAP70, PIK3R5, WWTR1, DNA2, TLR3, PTCH2, KLK2, PRDX6, JAK1, PRF1, CD244, TRRAP, SQSTM1, STAG2, CCND2, TOX3, PTCH1, KDM3B, SLC1A5, TEK, WNT5A, NCAPG, ACSL3, EZH2, PRDX2, CPT2, STK3, RAD51, TLR4, MAPK3, EIF4G1, CHD8, KLRK1, EGFR, MAPK8, NFAM1, TAPBP, CDK12, AKT2, CCR5, GSR, TPD52, FSTL1, PIK3CD, CXXC5, PDK1, SQLE, COL4A1, ATG2B, BTK, MAP2K2, TAP2, KIR3DL2, SSRP1, FGF7, BRCA1, MCM2, CREBBP, STK4, HMOX1, KLRG1, ATM, C3AR1, E2F1, CSF3R, CD53, BCL2L1, GTSE1, PARD3, LIG1, ELOVL5, SETD2, CARD11, JMJD1C, FANCD2, BRCA2, CTNND1, TRAF1, TAP1, INHBA, LILRB2, CACYBP, SELL, EPCAM, STAT1, ROCK2, PLAU, TET2, CCL4, ALDH1A3, NOS3, ASH1L, CSF1R, ACTG2, SKIL, CXCL10, SYK, IL3RA, BIRC5, LAMB3, YAP1, TP73, BRIP1, NEK2, SOS1, PDCD1, POU5F1, SDC1, FRMD6, MALL, GZMB, EXO1, SHH, FBLIM1, SRM, PTGER4, TGM2, CD276, RAD54B, CDK4, FZD8, CEACAM3, NKX3-1, RPTOR, SH3PXD2A, IKBKG, SLPI, IL6ST, CPA3, RET, FGFR3, RB1, RBBP5, MYC, ITGAV, CCNT1, MAML2, CCND1, CD84, GZMK, KAT6B, PLA2G4A, CDK1, MYBL2, KAT2B, ARID4B, CD3E, JUP, GLUL, MLH1, MNDA, CXCR4, IL15RA, ATP7A, PTGER2, HLA-DRB1, SAV1, IRF3, CD14, EME1, RNF111, LAMTOR5, RAF1, EPC1, MSH2, NCOR1, TTK, SOD1, CDCP1, AIMP2, MS4A2, PDPK1, KPNA2, DUSP6, OSM, CALML3, NOS2, HLA-C, CD8A, HLA-A, SOX7, EIF4EBP1, IGF1R, PRKCA, FPR1, TOP2A, BLK, PARP1, EGLN3, HK2, IDH1, FOXA1, HCK, CD19, ADM, PLCG2, MST1R, SF3B1, MLANA, LAMTOR2, NOTCH3, CD3G, AURKB, TCL1A, FOXM1, TMPRSS2, PIK3R1, SIGLEC5, UCHL5, AKT1S1, WEE1, PFKP, B4GALNT1, MET, BLM, CCNA2, TNS4, LAG3, HAVCR2, FGFBP1, FOLH1, KIR2DL3, GZMH, CDH11, MUC16, CD34, MMP9, FOXP3, TEAD1, AGO4, DCN, LYN, PDGFRB, FLT3, MAPK14, LTA, S100A12, ICAM1, RFC3, BIRC3, PTEN, TGFB1, AGO2, RICTOR, WWC1, RUNX1, ITGB1, HRAS, IL12RB1, LDHA, PGF, KIT, CD40, PTPRC, XBP1, AKT3, MAPK1, CCNE1, SERPINE1, SIGLEC9, LOX, ITK, TRAF6, CDK2, TERF2IP, DTL, TNFSF13B, ATG4B, MUC1, FEN1, NFATC2, HLA-B, LCN2, TNFRSF18, LAT, KDR, POLE, PIK3CA, ATR, IQGAP1, ITGB6, MAFG, IL15, SOX2, TNFRSF4, MYD88, TEAD2, IL7R, PIK3CB, PMAIP1, FCAR, PSMB7, IFNA1, ARID1B, ITGAL, IRF7, TBX21, ATF4, RFC2, KLK3, ABCG2, SORD, SERPINB5
Column: 41467_2026_78231_MOESM4_ESM.xlsx-Nanostring_n_counter_normalized-Symbol; 41467_2026_78231_MOESM4_ESM.xlsx-Nanostring_n_counter_raw-Symbol

Paper: PMC13736988
